Paper: PMC10948885
Gene lists read by software from the paper's tables and supplementary files (Rummagene). Names were converted to human gene symbols, whatever the organism studied; row order is not kept.

Column: 41598_2024_57100_MOESM3_ESM.xlsx-Table_S3-Unnamed_3; 41598_2024_57100_MOESM3_ESM.xlsx-Table_S4-Table_S4_Results_of_the_three_Mendelian_randomization_methods_in_the_eQTLGen_consortium; 41598_2024_57100_MOESM3_ESM.xlsx-Table_S5-Table_S5_Results_of_heterogeneity_test_at_the_eQTLGen_consortium; 41598_2024_57100_MOESM3_ESM.xlsx-Table_S6-Table_S6_Results_of_MR_Egger_intercept_horizontal_pleiotropy_test_at_the_eQTLGen_consortium_level; 41598_2024_57100_MOESM3_ESM.xlsx-Table_S7-Unnamed_1; and 4 more
Genes (5): CMKLR1, FSTL1, IGSF11, PIK3C3, SLC40A1
